Gene lists read by software from the paper's tables and supplementary files (Rummagene). Names were converted to human gene symbols, whatever the organism studied; row order is not kept.

Genes (8): FOXC1, MYH7, MB, CASQ2, RCAN1, MYL2, HAND1, MYBPC3
Column: srep29933-s8.xls-List_Report-Unnamed_1
Caption: Supplementary Dataset 4

Genes (200): GNG8, MYBPC3, PLCG1, NCOA6, GRK2, PSEN1, FZD4, MB, MYH15, GNG10, GLI3, BORCS8-MEF2B, PRKACA, XIAP, MRTFA, PSEN2, TCF7, PTEN, PPP3R1, WNT1, GNA11, DLL1, HOPX, MYH7, CALCR, WNT2B, ITPR2, WNT3A, NFATC1, PSENEN, PLN, GNG12, PRKCA, WNT9A, GNB4, ITGA5, ADRA1A, WNT10B, GNAQ, FOXC2, HEY1, PPP3CC, DLL4, MYH13, WWTR1, MYH10, GSK3B, MEF2C, GJC1, THBS1, PAX3, PLCB3, ADAM17, PKP2, ID2, SRC, TBX3, SALL4, FZD7, ID1, MEF2A, GNB5, PPP3CB, GATA4, FZD6, RBPJ, MESP1, APH1A, MRTFB, LBX1, MAP3K7, HES1, GNG7, PPP3CA, TBX1, PRKACG, PRKACB, TNNI3, GYS1, TAB1, WNT8B, MIB1, MEF2D, FZD8, RCAN1, MYH11, ADM, KCND2, ADRA1B, VCAN, CALCRL, FZD2, PLCB1, MYH6, CALM1, TNNT2, CSNK2A1, FOXC1, GNB1, WNT7A, ACTA2, APH1B, WNT8A, ZIC3, TCF7L1, ITGB1, FZD10, MYH3, MYL2, CALM2, GNGT1, WNT9B, FZD9, NCSTN, PKD1, DVL2, GNG11, ID3, CSNK2A2, MYH8, SRF, NFATC4, NOTCH1, CSRP3, PPP2R5D, CASQ2, HHEX, GNG2, WNT5B, MYH4, NRP2, CRKL, GNG3, MYH14, FZD5, DVL1, SNAI1, HEY2, HAND1, TBX5, FLT1, GJA1, GNG5, HAND2, WNT11, GLI2, PECAM1, MEF2B, WNT16, WNT2, LRP6, WNT3, WNT7B, VEGFA, LEF1, FZD1, TCF7L2, VANGL2, RHOA, ITPR1, CALCA, EP300, GNG4, WNT5A, KDR, MYH2, PTK2, GSK3A, GNB3, TBX2, FBN1, MYH1, PLCG2, RAF1, WNT10A, WNT6, CTNNB1, MYOCD, CALM3, ITGA4, TTN, FZD3, MYH9, CBY1, GJA5, NKX2-6, NFATC3, ITPR3, XIRP1, DVL3, NKX2-5, TBX20, DKK1, GNB2, CDH5, GNGT2, GNG13, SEMA3C, WNT4, ISL1
Column: srep29933-s8.xls-List_Report-Unnamed_3
Caption: Supplementary Dataset 4

Genes (7): MYBPC3, HGF, FGF10, SMYD1, MYL2, MYH7, RCAN1
Column: srep29933-s7.xls-List_Report-Unnamed_1
Caption: Supplementary Dataset 3

Genes (130): ESR1, AKT3, ISL1, FGF16, YWHAE, ZFPM2, TNNT2, GNAI2, MYH6, LIFR, CHD7, SHOX2, FRS2, FGFR2, NF1, MAPK1, GRB2, ADAM19, ERBB4, SMO, IL6ST, SMARCE1, TSC1, FGF3, SRF, RB1CC1, MYL2, GATA4, TSC2, BARX2, ERBB3, EP300, AKT1, NFATC2, MEF2C, RAF1, PDLIM3, PRKCD, GNA11, FGF10, MEF2D, HAS2, ID3, RXRB, IRX4, MAP2K1, PRKCA, E2F4, SMYD1, RXRA, VCAN, RARA, SRC, MYH11, RARB, EDN1, PPP3CC, GLI2, ID1, PRKD1, TBX3, FGF9, NRG1, ZIC3, CRKL, SMARCD3, PTPN11, MYH13, EPO, SHH, MYH15, AKT2, PPP3CB, EGFR, MED1, FGF20, NFATC4, SOX2, TNNI3, SOS1, PKD1, MYH14, NCOA6, RB1, MYH9, HBEGF, CTF1, MAP2K5, MYH10, ERBB2, PKP2, EPOR, MYH8, HEXIM1, MAPK3, FGF19, MYH3, GAB1, GSK3B, TEAD1, NFATC3, ID2, ZFPM1, FGFR1, FOXP1, PSEN1, KCND2, EDNRA, MYH1, GLI3, MYH4, PTK2, FGF8, MYH7, SOS2, MKKS, MYH2, SOX6, HRAS, GNAQ, MAPK7, PPP3CA, E2F1, MYBPC3, RCAN1, TTN, ECE2, PRKCE, PBRM1, FGF12
Column: srep29933-s7.xls-List_Report-Unnamed_3
Caption: Supplementary Dataset 3

Genes (8): HAND1, FOXC1, SNAI2, MYBPC3, SMYD1, MYL2, MYH7, MB
Column: srep29933-s6.xls-List_Report-Unnamed_1
Caption: Supplementary Dataset 2

Genes (65): SOX6, PDLIM3, SOX2, HAND1, ID1, MYH11, BMP10, SOX9, MEF2D, FOXC1, TEAD1, ID3, XIRP1, CAMTA2, LBX1, XIAP, ACVR1C, MEF2C, HEXIM1, PAX3, SMAD7, HOPX, SMAD2, E2F4, SNAI2, SNAI1, BMP4, KAT2B, PRKCA, BMP7, E2F1, GYS1, MSX1, CRIPTO, BMP6, ID2, MYOD1, MYH10, FOXC2, HAND2, FGF12, MED1, NODAL, SMAD5, BMPR1A, MYH6, SMAD6, ZIC3, SRF, CDH5, ACTC1, SMYD1, BMPR1B, TAB1, EP300, BARX2, SMAD4, PECAM1, BMP2, RB1CC1, SMAD1, SMAD3, IRX4, SALL4, TBX2
Column: srep29933-s6.xls-List_Report-Unnamed_2
Caption: Supplementary Dataset 2

Genes (124): MYH10, BMP10, MYH6, GATA4, E2F4, ENG, MRTFB, RB1CC1, TGFB2, ACVR1C, PRKCA, PECAM1, SOX6, IRX4, SNAI1, SMAD6, ACVR2B, CACNA1C, CRIPTO, MYH7, CBY1, SMAD7, ESR1, MEF2C, MYH11, FOXC2, BMP7, SMAD4, SOX9, MB, INHBA, PITX2, MYH8, TNNI3, ALDH1A2, MYOCD, MEF2D, CSNK2A2, FGF12, GSK3A, SALL4, CSNK2A1, ACVR1B, GLI3, TEAD1, RB1, MED1, KAT2B, FOXC1, SMYD1, TSC1, PLN, GYS1, TGFBR3, MYH2, TNNT2, FOXH1, MYL2, HOPX, SOX2, SREBF1, TSC2, MSX1, MYH13, MYH4, BARX2, SMAD3, HAND2, BMP4, BMPR1B, MYH15, ISL1, MAP3K7, PAX3, CDH5, XIRP1, ACTC1, ZIC3, BMPR1A, TGFB1, CTNNB1, ID2, MYH9, SRC, BMP2, NCOA6, PRKCE, TBX2, GLI2, SNAI2, MYH14, MYH3, NKX2-5, MSX2, XIAP, CAMTA2, SMAD5, HEXIM1, CRKL, E2F1, TGFB3, ID1, ACVR1, MYOD1, RAF1, TGFBR2, PDLIM3, NODAL, HAND1, GSK3B, TNNC1, EP300, TAB1, SMAD1, TGFBR1, MYBPC3, LBX1, MIXL1, SMAD2, SRF, CSRP3, BMP6, ID3, MYH1
Column: srep29933-s6.xls-List_Report-Unnamed_3
Caption: Supplementary Dataset 2

Genes (9): CAV1, HGF, MYL2, MYL7, PLAUR, MYH7, PLAT, SERPINE1, ACTN2
Column: srep29933-s9.xls-List_Report-Unnamed_1
Caption: Supplementary Dataset 5

Genes (154): VCL, ACTB, MYH2, ITGB1, SHC1, SOS2, LIMK1, MYH11, SERPING1, TLN2, COL4A4, ARPC2, MYL12B, PIK3CD, LAMB1, SERPINE1, PIK3R3, MAPK1, HRAS, TGFB1, EIF4A1, COL4A6, TCF7L1, RAC1, MYL11, CSNK2A2, MAP2K3, TRIO, FN1, MKNK1, XIAP, VAV1, EIF4H, FLNA, MYL12A, PTEN, MAPK14, ITGA3, MYL7, ITGA11, MYH1, PLAT, ACTN2, CFL1, ILK, PIK3R1, COL4A2, ACTG1, TGFBR1, EIF4A2, EIF4G1, VTN, MYLK3, MYH13, MAP3K11, EIF4G3, MYH3, MYL6B, EIF4G2, RHOA, ROCK1, CDC42, LAMA1, MYL2, CDKN1A, ROCK2, ARPC3, MYL6, COL4A5, TCF7, ITGB3, ACTN4, MYH8, MYL1, PIK3CB, PPP1R12A, ZYX, TLN1, PLAU, PIK3CA, MYH9, ARPC1B, WASL, PLG, GSK3B, MYH14, ACTN3, ACTR3, ITGB4, COL1A2, CSNK2B, PLAUR, COL4A1, PIK3R2, ARPC1A, COL4A3, MYH6, RAF1, MYLK, PIP5K1C, CFL2, MAPK11, MYLK2, TGFBR2, PPP1CB, PTK2, EIF4E, MYL9, ACTR2, MAPK3, COL1A1, BCAR1, CSNK2A1, ACTR3B, SMAD3, MAP2K2, VEGFA, DOCK1, MYL4, MYH15, MAP2K1, ITGAV, MAPK12, JUN, ARPC5, ITGA6, MYL5, ARPC4, LEF1, PAK1, ACTN1, MYC, CRK, MYH4, LAMC1, MYH10, MAPK13, TCF7L2, MMP13, CTNNB1, SOS1, MYH7, CAV1, LIMK2, EIF4EBP1, PXN, MAP3K7, RPS6KA5, NUCLEOLIN, MYL3, DSTN, KDR, GRB2, SRC
Column: srep29933-s9.xls-List_Report-Unnamed_3
Caption: Supplementary Dataset 5

Genes (13): MYL7, HCN4, MYBPC3, ACTN2, MYL2, ACTA1, VIP, MYH7, KCNJ2, KISS1R, TRIM63, CASQ2, APLNR
Column: srep29933-s10.xls-List_Report-Unnamed_1
Caption: Supplementary Dataset 6

Genes (328): CCR10, CXCR2, SSTR4, ANKRD2, RYR2, APLNR, CRYAB, CALM2, CCR1, PRKCB, MYH15, PRKD2, MYL6, PRKD1, GJC1, GUCY1B1, TPM4, TTN, TNNI3, STX1A, MYBPH, CHRNE, ACTN2, MYL12B, SNTB2, GAST, CHRM3, CCR7, CD47, CACNA1S, GALR1, C5AR1, AVPR1A, ACTG2, CACNA1C, SGCA, SLC8A1, CHRNA6, MYLK3, CACNG7, MYL3, AGTR2, KCNJ1, FXYD1, KCNJ13, ADRA1B, ACTG1, SSTR2, ACTN3, FPR1, MYH6, PRKCG, PPP1R1A, PPP2CA, PRKG2, MYH9, MTPN, GALR2, DAG1, UTS2R, GPR37L1, MYBPC2, KCNJ8, KCNMA1, NPR1, AGTR1, CHRNA5, CHRM2, ADRA1A, MYL7, SNTB1, ACHE, CACNA1E, CACNA1B, MYH4, CACNA1A, CACNB3, ACTA2, PTGFR, PPP1CB, PLN, CCR5, CHRNA4, HRC, ADRA1D, NMUR2, C3AR1, NPFFR2, MYH8, AVPR1B, CALM3, KCNE3, KCNJ12, SCN4A, SCN5A, CCR8, TPM1, CCR9, CACNG6, FPR3, CASQ2, ACKR4, TBXA2R, PRKCZ, EMD, HCN2, KCNQ1, TCAP, CACNG1, GNAI3, GRPR, TACR2, MYH10, ANXA6, PRKCQ, MYL5, KCNJ14, HTR2B, DMPK, NMBR, ACTC1, TNNT2, TPM3, GUCY1A2, SLMAP, NPY4R, KCNAB1, MYL9, ROCK2, CACNG5, CX3CR1, NPY1R, LTB4R, MYH14, PRKCH, PTGER1, NPY5R, BDKRB2, GALR3, PRKCE, CHRNB4, NPFFR1, GUCA1B, SNTA1, OPRD1, CCR6, NPY2R, TACR3, CASQ1, CACNG2, OPRM1, PTGER3, HTR2C, ACTB, CAMK4, PROKR1, DMD, MAP1A, MYH7, TNNT1, SSTR3, SGCE, KCNE2, TACR1, KCNJ2, MYH13, PRKCD, PRKD3, BDKRB1, MYL11, CHRNG, HCRTR1, MYL1, ITGB1, KCNJ3, TNNI2, CANX, MYH2, MYL6B, GNAI1, ACTA1, CHRM4, PRKCI, TRDN, CHRNA7, NTSR2, CACNG3, GUCY1A1, ITGA5, HCN4, VIPR1, ACTN1, CALD1, CACNB2, CCR4, ROCK1, MYBPC3, CHRFAM7A, CHRNB1, ITGB3, NPY4R2, KCNJ15, CACNG8, MYH3, KISS1R, EDNRB, MYH11, THBS1, ITGA2B, CACNA2D4, CCKBR, CNN1, CHRM5, PRKG1, HCRTR2, KCNB2, CACNB1, RYR1, LAMA1, DES, KCNJ16, CAPN3, GUCA1A, TRIM63, SGCZ, GNA11, CCR2, MYOT, GJA1, OPRL1, KCNJ10, CXCR1, GUCA1C, TNNC1, F2RL2, TNNT3, NTSR1, CNN3, HRH2, MYL2, EDNRA, MYLK, CACNB4, AVPR2, KCNJ6, LAMC1, KCNJ9, CACNA2D2, CACNA2D1, PPP1R12A, MYL12A, KCNB1, CALM1, OPRK1, CHRNA3, SSTR1, KCNE1, ATP2A1, SMTN, CHRNA2, CHRNA1, SGCB, KCNJ11, CHRNA10, CHRND, NMUR1, BRS3, ALDOA, PRKCA, KCNJ4, ASPH, GAL, SRI, KCNA1, CACNA1F, FKBP1B, CXCR4, CALR, CHRNB2, MYL4, KCNH2, DTNA, CHRM1, TPM2, SRF, OXTR, TNNI1, GNAO1, CCR3, CHRNB3, VIP, ACTN4, MYOM1, SSTR5, FPR2, NOS1, HRH1, CLCN1, PTGDR2, PROKR2, SGCG, CACNA1D, TNNC2, CFTR, CXCR6, MYH1, CCKAR, XCR1, GJA5, HTR2A, GNAZ, ACKR2, MYLK2, KCNJ5, GNAI2, CHRNA9, DLG4, MYBPC1, F2RL1, SGCD, CXCR5, CACNG4, GNAQ, LAMB1, CXCR3, F2R, CACNA2D3, PPP2CB
Column: srep29933-s10.xls-List_Report-Unnamed_3
Caption: Supplementary Dataset 6

Paper: PMC4951692
